Paper: PMC6396530
Gene lists read by software from the paper's tables and supplementary files (Rummagene). Names were converted to human gene symbols, whatever the organism studied; row order is not kept.

Column: 12940_2019_455_MOESM1_ESM.xlsx-epigenetic_genes-Gene; 12940_2019_455_MOESM2_ESM.xlsx-A_Unstratified_logAs-Unnamed_0; 12940_2019_455_MOESM2_ESM.xlsx-B_Males_logAs-Unnamed_0; 12940_2019_455_MOESM2_ESM.xlsx-C_Females_logAs-Unnamed_0
Caption: At the time of delivery, biopsies measuring **1**  Candidate genes used in this study (XLSX 60 kb)
Genes (138): KMT2C, KDM5C, HDAC4, DOT1L, KDM2A, HDAC2, SDHA, UTY, SIRT1, CTCF, ATAD2, PRMT8, PRMT2, RIOX1, KDM6A, EZH1, PRDM5, KDM6B, KDM4B, BAZ2B, CECR2, FUS, SMYD2, BRD3, BRPF1, ASH2L, HDAC10, BMI1, CARM1, ASH1L, KMT2B, KDM5B, KDM4E, BRD2, FBXO11, KMT5C, PRDM10, KMT5B, JARID2, REST, PRDM16, BRD1, BAZ1A, KDM4A, KDM1A, SMARCA2, SMYD5, BRD4, PRDM6, BRD8, TRIM33, HDAC6, NSD3, PRMT9, PRMT6, ZMYND11, BRWD3, EZH2, BAZ1B, H2AZ1, KMT2A, NSD2, KMT5A, TAF1L, PHF8, SMYD1, PRDM14, KDM7A, PRMT7, KDM3B, INO80, KDM5A, PRMT3, PRDM13, SETD5, BRD9, HDAC3, BRD7, PRDM4, SETD1B, HDAC5, PRDM15, KMT2E, KDM4D, HNRNPK, PRMT1, SRCAP, KDM8, EP400, KDM1B, ZMYND8, SETDB2, RCOR1, HDAC1, PRDM7, TRIM28, SETD2, KDM5D, PRDM1, SMYD4, HDAC8, HDAC9, BPTF, SMYD3, SETMAR, KMT2D, SETD3, HDAC7, PRDM11, BRDT, FBXO10, PRDM12, SMARCA4, TRIM66, KDM2B, JMJD6, HDAC11, PHIP, NSD1, PRMT5, PHF2, TAF1, SP140, ATAD2B, SP110, PRDM8, BRPF3, SETD4, PRDM2, PRDM9, TRIM24, KDM4C, JMJD1C, PBRM1, BAZ2A, SETD6, KDM3A, CREBBP

Column: 12940_2019_455_MOESM1_ESM.xlsx-housekeeping_genes-Gene
Caption: At the time of delivery, biopsies measuring **1**  Candidate genes used in this study (XLSX 60 kb)
Genes (5): RPL19, GAPDH, RPLP0, ACTB, HPRT1
